Gene lists read by software from the paper's tables and supplementary files (Rummagene). Names were converted to human gene symbols, whatever the organism studied; row order is not kept.

Genes (26): CSTF2T, DGCR8, DNMT1, ELAVL1, FUS, GTF2F1, HNRNPA1, HNRNPC, HNRNPK, IGF2BP2, MOV10, PRPF8, PSENEN, RBFOX2, SETDB1, SMNDC1, SRSF1, SRSF7, TARDBP, TFE3, TIA1, TRAF3IP2, U2AF2, UPF1, VASN, XRN2
Column: 40364_2022_402_MOESM1_ESM.docx-0-Target_gene
Caption: Isolation of total RNA was performed using RNA isolater Total RNA Extraction Reagent (R40**1**)  Additionalfile 1: Figure S1. (A) The protein level of TRAF3IP2 after up-/down-regulated TRAF3IP2. (B) The effects of TRAF3IP2 knockdown on the proliferation of UOK109 and 786-O cells respectively were examined by CCK-8 assay. The data are presented as the mean ± SD, **P<0.01, ***P< 0.001. Figure S2. NOTCH1 pathway induces development of NONO-TFE3 tRCC. (A-E) The effects of NICD1 overexpression or NOTCH1 knockdown on the proliferation of UOK109 and 786-O cells respectively were examined by CCK-8 assay (A-B), colony formation assays (C-D) and tumor sphere formation (E). (F) EdU assays were used to detect the proliferationrate of UOK109 and 786-O cells after transfection for 48h. (G) Cell cycle was analyzed using flow cytometry after transfection for 48h. H Cell apoptosis was analyzed via flow cytometry using an Annexin V/PI kit after transfection for 48h. (I-K) Migration and invasion assays were performed with transfected cells using Transwell inserts. The data are presented as the mean ± SD, *P< 0.05, **P< 0.01, ***P<0.001. FigureS3. Level of TRAF3IP2 mRNA detected by qRT-PCRafter MS2-RIP for GFP in UOK109 cells. AS1, NC and AS1-antisense correspond to TRAF3IP2-AS1, empty vector and TRAF3IP2-AS1-antisense. The data are presented as the mean ± SD. Figure S4. TRAF3IP2-AS1 down-regulates TRAF3IP2 by recruiting HNRNPK to TRAF3IP2 promoter. (A) UOK109 cells were lysed, then CHIRP were performed with TRAF3IP2-AS1 probe or LacZ probe. (B) The mRNA levels were detected by qRT-PCR after transfected with shRNA targeted the potential TRAF3IP2-AS1 binding proteins. (C) UOK109 cells were lysed, then ChIP were performed with anti-HNRNPK antibody. (D-E) UOK109 cells were transfected with indicated lentivirus and siRNAs, then the promoter region of TRAF3IP2 and TRAF3IP2-AS1 were enriched by TRAF3IP2-AS1 probe. (F) UOK109 cells were co-transfected with TRAF3IP2-AS1/ TRAF3IP2-AS1Mut and MS2-GFP, then MS2-RIP assay was performed. (G) The mRNA level of TRAF3IP2 were detected in UOK109 cellstransfected TRAF3IP2-AS1/TRAF3IP2-AS1Mut. The data are presented as the mean ± SD, **P< 0.01, ***P< 0.001. FigureS5. HNRNPK inhibits development of NONO-TFE3 tRCC by down-regulating the expression of TRAF3IP2. (A-E) The effects of HNRNPK on the proliferation of UOK109 and 786-O cells respectively were examined by CCK-8 assay (A-B), colony formation assays (C-D) and tumor sphere formation (E). (F) EdU assays were used to detect the proliferation rate of UOK109 and 786-O cells after transfection for 48h. (G) Cellcycle was analyzed using flow cytometry after transfection for 48h. (H) Cellapoptosis was analyzed via flow cytometry using an Annexin V/PI kit after transfection for 48h. (I-K) Migration and invasion assays were performed with transfected cells using Transwell inserts. The data are presented as the mean ± SD, **P< 0.01, ***P< 0.001. Figure S6. DNMT1 inhibits development of NONO-T [...]

Paper: PMC9331078
